Paper: PMC10912771
Gene lists read by software from the paper's tables and supplementary files (Rummagene). Names were converted to human gene symbols, whatever the organism studied; row order is not kept.

Column: 41598_2024_Article_55662.nxml-Table_1-Terms_1
Genes (8): ERMAP FLVCR1 LBP LRPAP1 PKM PRB1 RAB39B SNAP25
